Paper: PMC12234969
Source: Rummagene, which extracts columns of genes from supplementary tables. Genes are given as human symbols even where the study used another organism, and not in the table's order.

Column: 41419_2025_7817_MOESM1_ESM.pdf-4-P21
Genes (5): BTG2, FOXM1, BCL2, PARP1, GLI2

Column: 41419_2025_7817_MOESM1_ESM.pdf-10-Protein
Genes (13): ADD3, CDC5L, MAP4, HELLS, RNH1, VRK1, DDX24, PSAT1, UBR4, NAA16, NCAPD3, GTPBP4, SRPRB

Column: 41419_2025_7817_MOESM1_ESM.pdf-10-Protein_1
Genes (13): DHX30, ZNF598, SIN3A, GCLM, PPP2CA, BOP1, CUL1, PNKP, CMSS1, EIF3F, SNX9, OAS3, STT3B

Column: 41419_2025_7817_MOESM1_ESM.pdf-10-Protein_2
Genes (13): CCNB1, GTF3C2, PURB, ALKBH5, FAT1, OGFOD1, PCMT1, CUL4B, PIN4, HACL2, POTEF, HSPA1L, APMAP

Column: 41419_2025_7817_MOESM1_ESM.pdf-11-ASS1
Genes (24): RFC5, BUB3, KPNA3, AGR2, MCM6, GPI, CNP, UMPS, GALNT2, RNF20, UBR5, DDB1, RFC3, AHCY, LMCD1, STRAP, COPB2, HUWE1, NOP2, IGF2BP2, DCPH1, CALR, NCAPG2, ARRB1

Column: 41419_2025_7817_MOESM1_ESM.pdf-11-PUS1
Genes (24): XPO5, ZMPSTE24, NEMF, H2AZ1, EIF6, USP5, PHF6, ASCC2, TBL2, DPF2, ADSL, CSTB, RTF2, SPAST, PBRM1, STK10, DDX54, PURA, BLVRA, RNMT, NUDT16, LPCAT1, PDCD6, XPNPEP1

Column: 41419_2025_7817_MOESM1_ESM.pdf-11-MTA3
Genes (23): OVCA2, PATL1, ERLIN1, AGAP1, SRSF3, NUFIP2, PTRH2, ARL1, NOB1, MBD3, GSDMA, SLC35E1, PGM2, ATE1, CDK9, LSM14B, MYH14, BAG5, ENOPH1, GSTCD, SFN, SRPK2, REPIN1
